Paper: PMC3679351
Source: Rummagene, which extracts columns of genes from supplementary tables. Genes are given as human symbols even where the study used another organism, and not in the table's order.

Column: v1.xml-Table_1-Gene
Genes (5): ADAM33, FCER1A, IL10, IL4R, NOS1

Column: v1.xml-Table_3-Gene
Genes (5): IL10, IL4, IL4R, ORMDL3, STAT6
